Paper: PMC4496364
Gene lists read by software from the paper's tables and supplementary files (Rummagene). Names were converted to human gene symbols, whatever the organism studied; row order is not kept.

Column: oncotarget-06-10415.nxml--Gene
Caption: Table S2. The differentially expressed genes of the predominant network- cytokine-cytokine receptor interaction included IL-**1**  Cytokine and chemokine genes differentially expressed between PC9/gef and PC9 cellsIL1AIL1BIL1F7IL11TNFRSF11BCXCL6IL8CXCL1IL6RLTBCXCL2IL6IL15IL1RL1IL20RATNFRSF19TNFRSF1BTNFSF10
Genes (18): IL1B IL37 TNFRSF1B TNFRSF11B IL11 CXCL6 CXCL1 TNFSF10 TNFRSF19 IL6 CXCL2 IL15 IL33R LTB IL1A IL6R CXCL8 IL20RA
